Paper: PMC8795866
Gene lists read by software from the paper's tables and supplementary files (Rummagene). Names were converted to human gene symbols, whatever the organism studied; row order is not kept.

Column: Table1.XLSX-Driver-Symbol
Caption: Click here for additional data file
Genes (104): ABCC1, ACO1, ACSF2, ACSL4, ACVR1B, ALOX12, ALOX12B, ALOX15, ALOX15B, ALOX5, ALOXE3, ANO6, ATF3, ATG13, ATG16L1, ATG3, ATG4D, ATG5, ATG7, ATM, ATP5MC3, BACH1, BAP1, BECN1, BID, CARS1, CDKN2A, CDO1, CHAC1, CS, CYBB, DNAJB6, DPP4, DUOX1, DUOX2, EGFR, EGLN2, ELAVL1, EMC2, EPAS1, FBXW7, FLT3, G6PD, GABARAPL1, GABARAPL2, GLS2, GOT1, HIF1A, HILPDA, HMGB1, HMOX1, HRAS, IDH1, IFNG, IREB2, KEAP1, KRAS, LONP1, LPCAT3, LPIN1, MAP1LC3A, MAPK1, MAPK14, MAPK3, MAPK8, MAPK9, MIOX, MTDH, MYB, NCOA4, NOX1, NOX3, NOX4, NOX5, NRAS, PANX1, PEBP1, PGD, PHKG2, PIK3CA, PRKAA1, PRKAA2, RPL8, SAT1, SCP2, SIRT1, SLC1A5, SLC38A1, SNX4, SOCS1, TF, TFR2, TFRC, TGFBR1, TLR4, TNFAIP3, TP53, ULK1, ULK2, VDAC2, WIPI1, WIPI2, YY1AP1, ZEB1

Column: Table1.XLSX-Driver-HGNC_ID
Caption: Click here for additional data file
Genes (105): ABCC1, ACO1, ACSF2, ACSL4, ACVR1B, ALOX12, ALOX12B, ALOX15, ALOX15B, ALOX5, ALOXE3, ANO6, ATF3, ATG13, ATG16L1, ATG3, ATG4D, ATG5, ATG7, ATM, ATP5MC3, BACH1, BAP1, BECN1, BID, CARS1, CDKN2A, CDO1, CHAC1, CS, CYBB, DNAJB6, DPP4, DUOX1, DUOX2, EGFR, EGLN2, ELAVL1, EMC2, EPAS1, FBXW7, FLT3, G6PD, GABARAPL1, GABARAPL2, GLS2, GOT1, HIF1A, HILPDA, HMGB1, HMOX1, HRAS, IDH1, IFNG, IREB2, KEAP1, KRAS, LONP1, LPCAT3, LPIN1, MAP1LC3A, MAPK1, MAPK14, MAPK3, MAPK8, MAPK9, MIOX, MTDH, MYB, NCOA4, NOX1, NOX3, NOX4, NOX5, NRAS, PANX1, PEBP1, PGD, PHKG2, PIK3CA, PRKAA1, PRKAA2, RPL8, SAT1, SCP2, SIRT1, SLC1A5, SLC38A1, SNX4, SOCS1, TAFAZZIN, TF, TFR2, TFRC, TGFBR1, TLR4, TNFAIP3, TP53, ULK1, ULK2, VDAC2, WIPI1, WIPI2, YY1AP1, ZEB1

Column: Table1.XLSX-Suppressor-Symbol; Table1.XLSX-Suppressor-HGNC_ID
Caption: Click here for additional data file
Genes (61): ACSL3, AIFM2, AKR1C1, AKR1C2, AKR1C3, ATF4, BMAL1, BRD4, CA9, CAV1, CBS, CD44, CDKN1A, CHMP5, CHMP6, CISD1, CISD2, ENPP2, FADS2, FANCD2, FH, FTH1, FTMT, GCH1, GCLC, GPX4, HELLS, HIF1A, HMOX1, HSF1, HSPA5, HSPB1, ISCU, JUN, LAMP2, MT1G, MTOR, MUC1, NF2, NFE2L2, NFS1, NQO1, OTUB1, PLIN2, PML, PRDX6, PROM2, RB1, SCD, SESN2, SLC3A2, SLC40A1, SLC7A11, SQSTM1, SRC, STAT3, TMBIM4, TP53, TP63, VDAC2, ZFP36

Column: Table1.XLSX-Marker-Symbol
Caption: Click here for additional data file
Genes (104): ACSF2, AGPAT3, ALB, ALOX12, ALOX15, ALOX5, ANGPTL7, ARRDC3, ASNS, ATF3, ATF4, ATP5MC3, ATP6V1G2, AURKA, BNIP3, CAPG, CBS, CEBPG, CHAC1, CXCL2, DDIT3, DDIT4, DRD4, DRD5, DUSP1, EIF2AK4, EIF2S1, ELAVL1, FTH1, FTL, GABPB1, GDF15, GPT2, GPX2, GPX4, HAMP, HAVCR1, HBA1, HERPUD1, HIC1, HMGB1, HMOX1, HNF4A, HSD17B11, HSPB1, IL33, IL6, IREB2, JDP2, KLHL24, LURAP1L, MAFG, MAP3K5, MAPK14, MT3, NCF2, NFE2L2, NGB, NNMT, NOS2, OXSR1, PCK2, PLIN4, PRDX1, PSAT1, PTGS2, RELA, RGS4, RIPK1, RPL8, RRM2, SELENOS, SESN2, SETD1B, SLC1A4, SLC2A1, SLC2A12, SLC2A14, SLC2A3, SLC2A6, SLC2A8, SLC3A2, SLC40A1, SLC7A11, SLC7A5, SP1, SRXN1, STEAP3, STMN1, TF, TFAP2C, TFRC, TRIB3, TSC22D3, TUBE1, TXNIP, TXNRD1, UBC, VEGFA, VLDLR, XBP1, YWHAE, ZFP69B, ZNF419

Column: Table1.XLSX-Marker-HGNC_ID
Caption: Click here for additional data file
Genes (103): ACSF2, AGPAT3, ALB, ALOX12, ALOX15, ALOX5, ANGPTL7, ARRDC3, ASNS, ATF3, ATF4, ATP5MC3, ATP6V1G2, AURKA, BNIP3, CAPG, CBS, CEBPG, CHAC1, CXCL2, DDIT3, DDIT4, DRD4, DRD5, DUSP1, EIF2AK4, EIF2S1, ELAVL1, FTH1, FTL, GABPB1, GDF15, GPT2, GPX2, GPX4, HAMP, HBA1, HERPUD1, HIC1, HMGB1, HMOX1, HNF4A, HSD17B11, HSPB1, IL33, IL6, IREB2, JDP2, KLHL24, LURAP1L, MAFG, MAP3K5, MAPK14, MT3, NCF2, NFE2L2, NGB, NNMT, NOS2, OXSR1, PCK2, PLIN4, PRDX1, PSAT1, PTGS2, RELA, RGS4, RIPK1, RPL8, RRM2, SELENOS, SESN2, SETD1B, SLC1A4, SLC2A1, SLC2A12, SLC2A14, SLC2A3, SLC2A6, SLC2A8, SLC3A2, SLC40A1, SLC7A11, SLC7A5, SP1, SRXN1, STEAP3, STMN1, TF, TFAP2C, TFRC, TRIB3, TSC22D3, TUBE1, TXNIP, TXNRD1, UBC, VEGFA, VLDLR, XBP1, YWHAE, ZFP69B, ZNF419
